Paper: PMC6367716 (part 9 of 23)
Gene lists read by software from the paper's tables and supplementary files (Rummagene). Names were converted to human gene symbols, whatever the organism studied; row order is not kept.

Column: NIHMS1516330-supplement-7.xlsx-trunk_immune-Unnamed_0
Caption: epidermal subpopulations between anatomic sites, utilizing differential gene expression analysis (Figure 5; Experimental Procedures; **Tables S5**)
Genes (787): A1BG, A2ML1, ABL2, ACOT7, ACTB, ACTG1, ACTR3, ACYP2, ADAM15, ADIRF, AFF4, AHNAK, AIF1, AKR1B1, ALDOA, ALOX5AP, AMD1, ANKIB1, ANKRD22, ANKRD36C, ANKRD37, ANXA2, AP2M1, AP3B1, APCDD1, APOE, APPL2, ARF6, ARHGDIB, ARHGEF12, ARID4A, ARL4C, ARL6IP4, ASAP1, ATAD2, ATF4, ATF7, ATG101, ATM, ATP1B1, ATP2C1, ATP5MF, ATP5MJ, ATP6V0E2, ATP6V1H, AURKB, AVPI1, BACH1, BAIAP2, BASP1, BAX, BBC3, BBLN, BCAS2, BCL2A1, BCL7A, BEX3, BIRC5, BNIP3, BRD2, BRD4, BRI3, BROX, BSDC1, BST2, BTG1, C11orf58, C12orf57, C1QA, C1QB, C1QC, C1orf56, CA2, CALHM6, CALML3, CALML5, CAMK1D, CANX, CAPN2, CARD16, CARD19, CASP1, CASP4, CAVIN3, CBR3, CCDC14, CCDC186, CCDC85B, CCL2, CCL27, CCL3, CCL3L3, CCL4, CCL4L2, CCNA2, CCNH, CCNI, CCT5, CD14, CD1A, CD1B, CD207, CD44, CD53, CD55, CD63, CD74, CD83, CD9, CD99, CDC42EP3, CDCA3, CDCA5, CDIPT, CDK4, CDKN1A, CENPF, CENPU, CEP55, CFAP97, CGAS, CHD9, CHMP1B, CHPF, CIRBP, CKLF, CLCA4, CLEC10A, CLEC2B, CLIC4, CLTA, CLTB, CMC2, CMTR2, CNIH4, COASY, COBL, COPRS, CORO1C, COTL1, COX17, COX4I1, COX7B, COX7C, COXFA4, CPVL, CRABP2, CRIP1, CRIP2, CSRNP1, CST6, CSTA, CTNNBIP1, CTSB, CTSC, CTSF, CTSL, CXCL14, CXCL8, CXCR4, CYB561A3, CYB5R1, CYBA, CYBB, CYCS, CYGB, CYRIB, CYSTM1, CYTIP, DAP, DAPP1, DAZAP2, DBI, DCN, DDX3Y, DDX5, DEFB1, DEGS1, DEPDC1, DEXI, DGAT2, DLGAP5, DLST, DNAJB1, DNAJB9, DNAJC4, DNAJC8, DONSON, DPY30, DSE, DST, DSTN, DUOX1, DUSP1, DUSP10, DUSP22, DUSP23, DUSP6, DYNC1I2, DYNLL2, EEF1A1, EEF1D, EEF2, EEF2K, EFEMP1, EFNA1, EGLN2, EHF, EIF1, EIF1AY, EIF3F, EIF3G, EIF3H, EIF3L, EIF4A1, EIF4A3, ELL2, ELOB, ELOF1, EMB, EPCAM, EPHA2, EPM2AIP1, EPOP, EPSTI1, ERF, EVA1C, EXOSC8, EZR, FABP5, FABP7, FAM53C, FBRS, FBXL15, FBXO33, FBXO5, FCGBP, FCGR2A, FDX1, FEM1A, FGL2, FILIP1L, FJX1, FKBP11, FKBP1A, FNBP4, FOS, FOSL2, FOXO3, FRAT2, FXYD5, FYN, G3BP2, GABARAPL2, GADD45A, GADD45B, GADD45G, GAPDH, GATM, GBP1, GBP2, GCC2, GCHFR, GCLC, GET3, GFOD1, GIPC1, GLRX, GLUD1, GNA15, GNAI2, GNAI3, GPI, GPN1, GPN3, GPR108, GPRC5C, GPX1, GSN, GSTM3, GSTP1, GTSE1, H1-10, H2AZ1, H2BC11, H3-3B, HAPSTR1, HCAR2, HCAR3, HCLS1, HDGF, HEXIM1, HIBCH, HINT1, HIP1, HLA-B, HLA-DQB2, HLTF, HMG20B, HMMR, HMOX1, HMOX2, HNRNPA2B1, HNRNPUL1, HOMER1, HPGD, HPGDS, HSF2, HSP90AA1, HSP90AB1, HSP90B1, HSPA1A, HSPA5, HSPA6, HSPB1, HSPD1, HSPE1, HUWE1, IBTK, ICAM3, IDH2, IER2, IFI16, IFITM3, IFNGR1, IFT25, IFT81, IGFBP3, IGSF6, IL17RC, IL1B, ING2, INO80C, INPP5K, INSIG1, INTS6, ITM2B, ITM2C, ITPR2, JAML, JMY, JUN, KDM6B, KIF11, KIF16B, KIF3A, KLHDC3, KLHL21, KLHL28, KMT2E, KRT1, KRT13, KRT15, KRT16, KRT17, KRT6A, KRT6B, KRTDAP, KTN1, LAPTM5, LARS1, LGALS1, LGALS7, LGALS7B, LMNA, LPAR6, LPCAT2, LPGAT1, LRRC41, LRRC8A, LSR, LST1, LTN1, LY6D, LYRM2, LYSMD2, LYST, LYZ, LZIC, MAD2L1, MAF, MAF1, MAFB, MAFF, MAP1LC3A, MAP2K1, MAP2K2, MAP2K3, MARCHF1, MARCKS, MAZ, MDM4, MED10, MEF2A, MEF2C, MESD, METTL9, MFSD1, MGST1, MGST3, MIA, MIA3, MIDN, MIS18BP1, MKI67, MLF2, MNDA, MRPL14, MRPL18, MRPL23, MRPS12, MS4A6A, MT-ATP6, MT-CO3, MT-CYB, MT-ND1, MT-ND2, MT-ND5, MT-ND6, MT1X, MT2A, MTSS1, MTURN, MX1, MXI1, MYADM, MYLIP, N4BP2L1, N4BP2L2, NAGK, NARF, NARS1, NCKAP5, NDFIP1, NDUFA2, NDUFB2, NECTIN2, NFE2L2, NFKB2, NHP2, NIBAN2, NINJ1, NMB, NME4, NOP53, NR4A2, NR4A3, NRBP1, NRP2, NSA2, NSL1, NSUN6, NUCKS1, NUCLEOLIN, NUDT1, NUDT4, NUF2, NUFIP2, NXF1, OAZ1, OCIAD1, OLFM2, ORC6, OVOL1, OXA1L, P2RY13, PABPC1, PABPC4, PABPN1, PAFAH1B2, PAG1, PARP14, PARP9, PCBP2, PCLAF, PCMTD1, PDCD11, PDIA6, PDLIM7, PDXK, PEBP1, PER1, PEX2, PFDN5, PFKP, PFN1, PGLS, PHF13, PHF23, PIM2, PIM3, PIN1, PITX2, PKM, PLEK, PLK2, PMEPA1, POMP, POSTN, PPDPF, PPP1CB, PPP1R14B, PPP1R15A, PPP2R3C, PRDX1, PRKCB, PRR14, PSMA4, PSME2, PTDSS1, PTGES3, PTGS1, PTMS, PTN, PTOV1, PTP4A2, PTPRC, PTPRE, PYCARD, RAB21, RAB4A, RAB5C, RABAC1, RAC1, RACK1, RALA, RALY, RAMP1, RAN, RASGEF1B, RB1, RBM14, RBM3, RBM5, RCN1, RECQL, REEP4, REL, RELCH, RETREG2, RGCC, RGS2, RIOX2, RLF, RNASEH2A, RNF139, RNF187, RNF213, RNF24, RPL10, RPL10A, RPL11, RPL12, RPL13, RPL13A, RPL14, RPL15, RPL18, RPL18A, RPL19, RPL22L1, RPL26, RPL29, RPL3, RPL35A, RPL36AL, RPL38, RPL39, RPL4, RPL41, RPL5, RPL6, RPL7, RPL7A, RPL8, RPL9, RPLP0, RPS10, RPS11, RPS12, RPS13, RPS15, RPS19, RPS19BP1, RPS2, RPS20, RPS26, RPS27, RPS29, RPS3A, RPS4X, RPS4Y1, RPS5, RPS6, RPS7, RPS9, RPSA, RRM2, RSL24D1, RSRC2, RUNX1, S100A10, S100A11, S100A13, S100A14, S100A2, S100A4, S100A6, S100A7, S100A8, S100A9, SAMD8, SAMHD1, SARAF, SBNO1, SEC13, SELENBP1, SELENOM, SEPTIN7, SERF2, SERPINB1, SERPINB3, SERPINB4, SERPINB9, SERPINF1, SERTAD1, SERTAD3, SETX, SFT2D1, SGK1, SGMS2, SGO2, SH2D3A, SH3BGRL3, SH3GLB2, SH3YL1, SIRAL2, SLC16A1, SLC1A5, SLC25A25, SLC25A6, SLC29A1, SLC38A1, SLC39A10, SLC40A1, SLCO3A1, SLPI, SMAP2, SMC2, SMIM7, SNAPC2, SNCA, SNTB2, SNX6, SOCS1, SOD3, SPCS2, SPI1, SPINT2, SPRR1B, SQSTM1, SRGN, SRSF10, SRSF7, SSB, SSR1, ST14, ST3GAL6, STAP2, STAT1, STK17B, STK38L, SUN1, SUPT5H, SVBP, SYNCRIP, TAGLN2, TARS1, TCEAL9, TENT5B, TERF2IP, TFAM, TFCP2L1, TGFB1, TGFBI, TGIF1, THAP2, THBD, THOC1, TIMP1, TIPARP, TJP1, TLE3, TLE5, TM4SF1, TMED10, TMEM128, TMEM160, TMEM219, TMEM259, TMEM69, TMEM97, TMSB4X, TMX4, TNC, TNFAIP2, TNFAIP3, TNFRSF12A, TNFSF10, TOB1, TOP2A, TOPORS, TPD52L1, TPGS2, TPI1, TPM2, TPPP3, TPRKB, TRA2B, TRIM22, TRIP6, TRMT112, TRMT13, TRPM4, TSC22D1, TSC22D3, TSC22D4, TSPAN13, TSPAN3, TSPO, TUBA1B, TUBB6, TUFM, TXN, TXNDC17, TXNDC9, TYRP1, U2AF1, UBA52, UBAC2, UBB, UBC, UBE2C, UBE2D3, UBE2H, UBE2S, UBXN4, UQCR10, UQCRH, USF2, USP38, UTRN, VAMP2, VCL, VIM, VMP1, VPS13C, VPS29, VPS51, WDR59, WDR74, WDR83OS, WEE1, XAF1, YBX3, YPEL5, ZBTB16, ZBTB43, ZC3H12A, ZC3H12C, ZEB2, ZFAND5, ZFP36, ZFP36L2, ZFYVE16, ZNF331, ZNF385A, ZNF394, ZNF518A, ZNF574, ZNF580, ZNF638, ZNF90, ZPR1, ZSWIM7, ZWINT, ZYX

Column: NIHMS1516330-supplement-4.xlsx-basal_subclustering_-_basal1-Unnamed_0
Caption: showed close similarity to those from spectral clustering, as judged by differential expression analysis (**Table S3**)
Genes (2483): A1BG, AACS, AADAC, AAMDC, AAMP, ABCA1, ABCA5, ABCC5, ABHD14B, ABHD5, ABI2, ABI3BP, ABLIM1, ABR, ABRACL, ACAA2, ACAP3, ACAT1, ACBD6, ACER3, ACO2, ACOT13, ACOT7, ACOT9, ACSL4, ACTN1, ACTN4, ACTR10, ACTR2, ACTR3, ACTR6, ADAMTS1, ADAMTS4, ADD3, ADGRL3, ADI1, ADIPOR1, ADIPOR2, ADIRF, ADK, ADM, ADRM1, ADSS2, AEBP1, AFDN, AFMID, AFTPH, AGO3, AGPAT2, AGTRAP, AHCTF1, AHCY, AHCYL1, AHI1, AHNAK, AHNAK2, AHR, AIRIM, AJUBA, AKAP1, AKAP12, AKAP17A, AKAP8L, AKIRIN1, AKIRIN2, AKR1B1, AKR1C1, AKR1C2, AKR1C3, AKR7A2, AKT1S1, ALDH1A1, ALDH3A1, ALDH3A2, ALDH7A1, ALDOA, ALDOC, ALKBH2, ALKBH7, ANGPTL2, ANGPTL4, ANKRD11, ANKRD12, ANKRD17, ANKRD22, ANKRD26, ANKRD35, ANO1, ANTXR1, ANXA1, ANXA11, ANXA2, ANXA3, ANXA4, ANXA7, ANXA8, ANXA8L1, AP1S1, AP1S2, AP2B1, AP3S1, APCDD1, APEX1, APLP2, APMAP, APOC1, APOE, APOL6, APP, APPBP2, APPL2, AQP3, AR, ARAP2, ARC, AREG, ARF6, ARFGEF1, ARFIP1, ARGLU1, ARHGAP18, ARHGAP29, ARHGAP32, ARHGAP35, ARHGAP5, ARHGDIB, ARHGEF12, ARHGEF28, ARHGEF4, ARID4B, ARID5B, ARIH1, ARIH2, ARL13B, ARL2BP, ARL3, ARL4A, ARL4C, ARL5B, ARL6IP1, ARL6IP4, ARLN, ARMCX3, ARPC1A, ARPC1B, ARPC2, ARPC4, ARPC5, ARPC5L, ARPP19, ARRDC3, ARRDC4, ASAH1, ASCL2, ASF1B, ASH2L, ASNSD1, ASPH, ASPM, ASPN, ASS1, ATAD2, ATAD5, ATF3, ATF6B, ATF7, ATG101, ATG12, ATG16L2, ATL3, ATM, ATP10D, ATP11B, ATP1A1, ATP1B1, ATP1B3, ATP2A2, ATP5F1A, ATP5F1B, ATP5MC1, ATP5MC2, ATP5MC3, ATP5MG, ATP5PO, ATP6V0A1, ATP6V0B, ATP6V0E1, ATP6V1A, ATP6V1E1, ATXN3, AUP1, AURKA, AVPI1, AZI2, AZIN1, B2M, B3GALNT2, B4GALT1, BAG1, BAIAP2, BARX2, BASP1, BAZ2B, BBC3, BBOX1, BBX, BCAM, BCAN, BCHE, BCL10, BCL11B, BCL2L12, BCL2L13, BDKRB1, BEX2, BEX3, BEX4, BGN, BHLHE40, BID, BIRC3, BLCAP, BLOC1S2, BLVRB, BMP2, BMP4, BNIPL, BOC, BOLA1, BRCA1, BRD2, BRD3, BRD7, BRI3, BSDC1, BSG, BST2, BTF3L4, BTG1, BTG3, BUD23, BZW1, C12orf57, C12orf75, C19orf33, C1QBP, C1QTNF12, C1R, C1S, C1orf21, C1orf52, C21orf91, C22orf39, C6orf132, C6orf141, C6orf62, CA12, CA2, CACNB4, CACYBP, CADM1, CALD1, CALHM6, CALM1, CALML3, CALR, CALU, CAMLG, CAMSAP1, CAND1, CAPG, CAPN1, CAPN2, CAPNS1, CAPNS2, CAPZA1, CAPZA2, CARD16, CARD18, CARD19, CARHSP1, CASP1, CASP14, CAV2, CAVIN2, CBR1, CBR4, CBX1, CBX6, CCDC107, CCDC14, CCDC34, CCDC47, CCDC51, CCDC6, CCDC80, CCL18, CCL19, CCL2, CCL20, CCL27, CCM2, CCN2, CCNB1, CCNB1IP1, CCNB2, CCND3, CCNDBP1, CCNG2, CCNH, CCNI, CCNL1, CCNT2, CCP110, CCT2, CCT3, CCT6A, CD109, CD2AP, CD320, CD40, CD44, CD47, CD52, CD58, CD59, CD63, CD68, CD74, CD81, CD9, CD99, CDC37, CDC37L1, CDC42, CDC42EP1, CDC42EP3, CDC6, CDCA4, CDCA7, CDCA7L, CDH13, CDHR1, CDK1, CDK2, CDK4, CDK5RAP2, CDKN1A, CDKN1B, CDT1, CEBPA, CEBPD, CEBPG, CENPF, CENPH, CENPK, CENPM, CENPN, CENPP, CEP170, CEP350, CEP57, CEP95, CERS3, CERS4, CERS6, CFAP20, CFAP251, CFAP36, CGAS, CHCHD10, CHCHD5, CHD1, CHD6, CHD7, CHD9, CHEK1, CHI3L1, CHI3L2, CHIC2, CHML, CHMP2A, CHMP3, CHMP4B, CHP2, CHPT1, CHST12, CHST2, CIAO1, CIART, CIRBP, CKAP4, CKLF, CKMT1B, CKS1B, CKS2, CLDN1, CLDN4, CLEC12B, CLEC2A, CLEC2B, CLIC1, CLK1, CLMB, CLN8, CLP1, CLSPN, CLSTN1, CLTB, CLU, CMPK1, CMTM3, CNBD2, CNN2, CNN3, CNOT12, CNOT6L, CNTLN, CNTRL, COBL, COL14A1, COL17A1, COL18A1, COL4A5, COL6A2, COL7A1, COMMD2, COMMD6, COMMD7, COMT, COMTD1, COPB1, COPB2, COTL1, COX5B, COX6A1, COX6B1, COX6C, COX7A2L, COX7B, COX7C, COXFA4, COXFA4L2, CPEB2, CPNE1, CPVL, CRABP2, CREB1, CREB5, CREG1, CREM, CRIM1, CRIP1, CRIP2, CRLS1, CROT, CRTAP, CRY1, CRYAB, CRYZ, CSDE1, CSNK1A1, CSPP1, CSRP1, CSRP2, CST3, CSTA, CTBP1, CTBP2, CTBS, CTDSP1, CTDSPL, CTNNA1, CTNNAL1, CTNNBIP1, CTNND1, CTR9, CTSB, CTSF, CTSH, CTSL, CTSV, CTSZ, CUEDC2, CUL1, CUTA, CXADR, CXCL1, CXCL10, CXCL14, CXCL16, CXCL2, CXCL8, CXCR4, CYB5A, CYB5R1, CYBA, CYBRD1, CYC1, CYCS, CYP1B1, CYP27A1, CYP3A5, CYSLTR1, CYSTM1, DAAM1, DAPK2, DAPL1, DAPP1, DBI, DBP, DCAF13, DCAF6, DCAF7, DCK, DCN, DCT, DCTN3, DCTPP1, DCXR, DDAH2, DDIT3, DDIT4, DDOST, DDR1, DDRGK1, DDX10, DDX18, DDX24, DDX39A, DDX3X, DDX3Y, DDX5, DDX60, DEDD2, DEGS1, DEK, DENND2B, DENND2C, DEPDC1, DGCR6L, DGKA, DGKH, DHCR7, DHFR, DHX15, DHX32, DHX36, DHX9, DIAPH3, DICER1, DIMT1, DIO2, DKC1, DKK3, DLK1, DLX2, DLX3, DMAC2L, DMD, DMKN, DNAJA4, DNAJB1, DNAJB11, DNAJB14, DNAJB2, DNAJB6, DNAJC1, DNAJC13, DNAJC15, DNAJC2, DNAJC9, DNMT1, DNPEP, DOCK1, DPCD, DPP6, DPP8, DPYSL2, DR1, DRAP1, DSC1, DSC2, DSC3, DSG1, DSG3, DSP, DST, DSTN, DUSP1, DUSP10, DUSP14, DUSP2, DUSP22, DUSP23, DUSP5, DUSP6, DUSP7, DVL2, DYNC1H1, DYNLL1, DYNLRB1, DYNLT1, EAPP, EBAG9, EBNA1BP2, ECHDC1, ECHDC3, ECI1, ECI2, ECM1, EDN1, EDN2, EDN3, EDNRB, EEA1, EEF1A1, EEF1B2, EEF1E1, EEF2K, EFEMP1, EFHD2, EFNA1, EFNA3, EFNA4, EFNA5, EFR3A, EGLN1, EGLN3, EGR1, EGR3, EHBP1, EHD4, EHF, EHMT1, EI24, EIF1B, EIF2AK2, EIF2S1, EIF3K, EIF4A1, EIF4A3, EIF4B, EIF4E, EIF4E2, EIF4G1, EIF4H, EIF6, ELF3, ELL, ELL2, ELOB, ELOVL4, ELP5, ELP6, EMC2, EMC6, EML2, EML3, EMP2, EMP3, ENAH, ENDOU, ENO1, ENSA, EPAS1, EPB41L2, EPC1, EPCAM, EPHA4, EPHB3, EPHX1, EPOP, EPS8L2, EPSTI1, ERBB2, ERBB3, ERC1, ERRFI1, ESF1, ESR1, ETFA, ETFDH, ETFRF1, ETHE1, ETS2, ETV5, EVA1C, EVPL, EXOC3, EXOC4, EXOSC10, EXOSC7, EXOSC9, EXPH5, EXTL2, EZH2, EZR, F11R, F12, F3, FAABTP, FABP5, FABP7, FADD, FAM107B, FAM110A, FAM110C, FAM111B, FAM114A1, FAM120A, FAM120AOS, FAM13A, FAM13B, FAM161A, FAM174A, FAM177A1, FAM3C, FAM53C, FAM89A, FAM89B, FARP1, FASTKD4, FAT2, FAU, FBL, FBLIM1, FBLN1, FBXO11, FBXO17, FBXO2, FBXO22, FBXW7, FCGRT, FERMT1, FGD6, FGFBP1, FGFR1, FGFR1OP2, FGFR3, FHL2, FILIP1L, FJX1, FKBP11, FKBP14, FKBP8, FKBP9, FLOT1, FLRT3, FMN1, FNBP1, FNBP4, FOS, FOSB, FOSL1, FOSL2, FOXC1, FOXN3, FOXP1, FRMD4A, FRMD4B, FRZB, FSCN1, FST, FSTL1, FTH1, FTL, FTSJ3, FUBP1, FXYD3, FXYD5, FXYD6, G0S2, GABARAPL1, GABARAPL2, GADD45B, GALNT3, GALNT6, GALT, GAMT, GAPDH, GART, GAS1, GAS2L1, GAS6, GATA3, GATB, GATM, GBP1, GBP2, GBP6, GCA, GCC2, GCHFR, GCLM, GCSH, GDE1, GDI2, GDPD2, GEM, GFOD1, GGH, GINS2, GIPC1, GJB2, GJB3, GJB5, GJB6, GLA, GLCE, GLO1, GLOD4, GLRX, GLS, GLUD1, GLUL, GMDS, GMFB, GMNN, GMPR2, GNAI1, GNAS, GNB1, GNG11, GNG2, GNG5, GNL1, GNL2, GNL3, GNPTAB, GOLIM4, GOLM1, GPANK1, GPC1, GPNMB, GPR15LG, GPR87, GPRC5A, GPSM2, GPSM3, GPX1, GPX2, GPX4, GRN, GRPEL1, GSDMC, GSDMD, GSK3B, GSKIP, GSN, GSPT1, GSTA4, GSTO1, GSTP1, GTF2B, GTF2H3, GTF3A, GTPBP4, GUK1, GULP1, GUSB, H1-0, H1-10, H1-2, H1-3, H1-4, H1-5, H2AC6, H2AJ, H2AX, H2AZ1, H3-3B, HACL2, HADHA, HADHB, HAT1, HAX1, HBEGF, HBS1L, HCAR2, HCAR3, HCFC1R1, HCK, HCST, HDAC1, HDAC2, HDDC2, HDLBP, HEBP1, HECA, HELLS, HERC6, HES1, HES2, HEXA, HIF1A, HIGD2A, HIPK3, HLA-A, HLA-B, HLA-C, HLA-DMA, HLA-DMB, HLA-DPB1, HLA-DQB1, HLA-DRA, HLA-F, HLTF, HMCES, HMGA1, HMGB1, HMGCS2, HMGN3, HMGXB3, HNMT, HNRNPA1, HNRNPA1L2, HNRNPA2B1, HNRNPA3, HNRNPC, HNRNPD, HNRNPDL, HNRNPH3, HNRNPK, HNRNPM, HNRNPR, HNRNPU, HOOK1, HOOK3, HOPX, HOXA5, HPCAL1, HPF1, HPGD, HRAS, HSD17B1, HSD17B10, HSD17B11, HSD17B12, HSD17B2, HSDL2, HSP90AB1, HSP90B1, HSPA14, HSPA1A, HSPA1B, HSPA4L, HSPA9, HSPB1, HSPB8, HSPBP1, HSPD1, HSPE1, HTATIP2, ICA1, ICE2, ID1, ID2, ID3, IDI1, IER2, IER3, IER5, IFI16, IFI27, IFI27L2, IFI35, IFI44, IFI44L, IFI6, IFIT1, IFIT3, IFITM1, IFITM2, IFITM3, IFNGR1, IFRD1, IFT22, IGFBP2, IGFBP3, IGFBP4, IGFBP5, IGFBP6, IGFBP7, IGFL3, IGSF8, IL11RA, IL18, IL1B, IL1R2, IL20, IL20RA, IL20RB, IL33, IL6R, ILF2, IMPA2, IMPDH2, ING1, INHBA, INKA1, INPP1, INSIG1, INTS6, IP6K2, IPO5, IPO7, IPPK, IRAG2, IRAK4, IREB2, IRF1, IRF2, IRF2BP2, IRF3, IRF4, IRF9, IRX3, ISG15, ISG20L2, ISOC1, ISOC2, ITGA6, ITGAV, ITGB1, ITGB3BP, ITM2A, ITM2B, ITM2C, ITPR2, ITPRID2, ITPRIPL2, ITSN1, ITSN2, JAG1, JAG2, JAGN1, JMJD1C, JOSD1, JPT1, JTB, JUN, JUNB, JUND, JUP, KANSL1, KAT6B, KCNJ2, KCNK1, KCNK6, KCTD1, KDM3A, KDM5B, KEAP1, KHDC4, KHDRBS1, KIAA0930, KIAA1143, KIAA1217, KIF2A, KIF3A, KIF5B, KIFC1, KIT, KIZ, KLC3, KLF10, KLF11, KLF13, KLF3, KLF4, KLF5, KLF6, KLF9, KLHL28, KLK10, KLK11, KLK5, KLK8, KMT2E, KMT5B, KNL1, KPNA2, KREMEN2, KRT1, KRT10, KRT13, KRT14, KRT17, KRT18, KRT19, KRT23, KRT31, KRT5, KRT6A, KRT6B, KRT75, KRT8, KRT80, KRTCAP3, KRTDAP, KTN1, KYNU, LAD1, LAGE3, LAMA3, LAMA5, LAMB3, LAMB4, LAMP1, LAMP3, LAMTOR1, LAMTOR4, LAPTM4A, LARP4, LBH, LCORL, LDAF1, LDHB, LDLR, LEPROT, LFNG, LGALS1, LGALS3, LGALS3BP, LGALS7, LGALS7B, LGALS8, LHX2, LIG1, LIMA1, LIMCH1, LITAF, LMCD1, LMNA, LMNB1, LMO4, LMO7, LONRF1, LPAR6, LPCAT2, LPP, LRATD2, LRG1, LRIG3, LRPAP1, LRR1, LRRC59, LRRCC1, LRRFIP2, LSM1, LSM2, LSM3, LSM4, LSM6, LSM7, LSP1, LTA4H, LTAP1, LTB4R, LTB4R2, LTBP1, LTBP3, LTBP4, LTF, LTN1, LUC7L, LUC7L3, LUM, LUZP1, LY6D, LY6E, LY6K, LYAR, LYPD3, LYPD6B, LYPLAL1, LYSMD2, LYST, LZTS1, MACROD1, MAD2L1, MAF, MAFB, MAFG, MAGED2, MAGOH, MANF, MAOA, MAP1B, MAP2K1, MAP2K3, MAP2K4, MAP2K7, MAP3K1, MAP3K2, MAP3K4, MAP4, MAP7D1, MAPK1, MAPK6, MARCHF5, MARCKSL1, MASTL, MAT2A, MATN2, MAX, MBD2, MBNL1, MBP, MCEE, MCL1, MCM3, MCM5, MCM6, MCM7, MCRIP1, MCUB, MDH1, MDK, MDN1, MEA1, MED13L, MED31, MEF2A, MEGF9, MEIS2, MESD, MEST, MET, METAP1, METTL5, METTL8, METTL9, MFAP1, MFGE8, MFN2, MFSD2A, MGLL, MGP, MGST1, MGST2, MGST3, MIA3, MIB2, MID1IP1, MIDEAS, MIDN, MIPEP, MITF, MKI67, MKRN1, MLANA, MLF1, MLLT10, MLST8, MLXIP, MMP14, MMP28, MMP7, MND1, MOB2, MORC4, MORF4L2, MOSPD1, MOXD1, MPC2, MPDU1, MPZL1, MPZL2, MRFAP1, MRFAP1L1, MRPL10, MRPL11, MRPL14, MRPL27, MRPL34, MRPL40, MRPL47, MRPL54, MRPL57, MRPS31, MRPS34, MRTO4, MS4A6A, MSH2, MSH6, MSI2, MSN, MT-ATP6, MT-CO1, MT-CO2, MT-CO3, MT-CYB, MT-ND1, MT-ND2, MT-ND3, MT-ND4, MT-ND5, MT-ND6, MT1G, MT1M, MT2A, MT4, MTCH1, MTCH2, MTDH, MTERF2, MTHFD1, MTHFD2L, MTLN, MTR, MTREX, MTSS1, MTUS1, MTX1, MVP, MX1, MXD1, MXRA5, MYADM, MYC, MYCBP2, MYCL, MYG1, MYH14, MYL12A, MYL12B, MYL6B, MYLIP, MYO1B, MYO5A, NAA35, NAB1, NABP1, NABP2, NACA, NAMPT, NANS, NAP1L1, NAP1L4, NARS1, NASP, NAV1, NBEAL1, NBL1, NBN, NBPF19, NCAPG, NCBP2, NCBP2AS2, NCK1, NCKAP1, NCKAP5, NCOA3, NCOA7, NCOR2, NDE1, NDFIP2, NDN, NDRG1, NDRG2, NDUFA1, NDUFB11, NDUFS4, NDUFS5, NDUFV1, NEBL, NECAP2, NECTIN2, NEDD4L, NEDD9, NEFM, NEK2, NEK8, NEO1, NF1, NFAT5, NFATC3, NFE2L1, NFE2L2, NFIB, NFIC, NFKBIA, NFKBIB, NFKBIZ, NFX1, NGEF, NHSL1, NIBAN1, NIFK, NINJ1, NIP7, NIPA2, NIPAL1, NIPBL, NKAP, NKTR, NMB, NMRK1, NMT2, NMU, NNAT, NOAZFP, NOC2L, NOL10, NOL11, NOLC1, NONO, NOP53, NPAT, NPDC1, NPEPPS, NPM1, NPM3, NPPC, NPR3, NQO2, NR1D1, NR1D2, NR4A1, NR4A2, NR4A3, NRARP, NRBF2, NREP, NRG1, NRP2, NSD2, NSFL1C, NSG1, NSMCE2, NT5C3A, NTAN1, NTPCR, NTRK2, NUAK1, NUCB2, NUCKS1, NUCLEOLIN, NUDT4, NUF2, NUP107, NUP35, NUP54, NUPR1, OAS1, OAS3, OAT, OAZ1, OAZ2, ODC1, ODF2L, OGA, OGFRL1, OLA1, OLFM2, OPTN, ORAI1, ORAI3, ORC4, ORC6, ORMDL1, OSBPL8, OSER1, OSTC, OTUD1, OVOL1, OXLD1, OXR1, P2RX7, P4HB, PACSIN2, PAF1, PAFAH1B3, PAIP2, PAK1, PAK1IP1, PALLD, PALMD, PARD6G, PARP1, PARP14, PARP9, PAWR, PBDC1, PBX1, PCBP1, PCDH7, PCLAF, PCM1, PCNA, PCSK7, PCYOX1, PDCD10, PDCD4, PDCD7, PDCL3, PDE4C, PDE4DIP, PDGFA, PDGFC, PDHB, PDIA3, PDK1, PDLIM7, PDS5A, PDXDC1, PDZD11, PEG10, PER1, PER3, PERP, PEX3, PFDN5, PFKL, PFKM, PFKP, PFN1, PFN2, PGD, PGF, PGK1, PGRMC1, PGRMC2, PHACTR2, PHACTR4, PHB1, PHB2, PHF11, PHF14, PHF19, PHGDH, PHIP, PHLDA1, PHLDA2, PHLDA3, PHLDB2, PHPT1, PHYHIP, PIAS1, PIGX, PIK3C2G, PIK3R1, PIM1, PIP5K1A, PITPNB, PITX2, PJA2, PKIB, PKM, PKN2, PKP1, PKP3, PLAAT4, PLAC9, PLAT, PLAUR, PLCG2, PLD3, PLEC, PLEK2, PLEKHB2, PLEKHF1, PLEKHJ1, PLEKHN1, PLIN2, PLK2, PLK3, PLP2, PLPP1, PLPP2, PLSCR1, PLXNC1, PMAIP1, PMEL, PML, PNISR, PNKD, PNLIPRP3, PNN, PNPLA8, PNPT1, PNRC1, POLD3, POLE4, POLR1F, POLR1G, POLR1H, POLR2B, POLR2H, POLR2I, POLR2J3, POLR3K, PON2, POSTN, POU2F2, POU3F1, PPARA, PPAT, PPCS, PPDPF, PPFIBP1, PPHLN1, PPIA, PPIF, PPME1, PPP1CB, PPP1R10, PPP1R11, PPP1R12A, PPP1R12B, PPP1R13L, PPP1R14B, PPP1R15A, PPP1R16A, PPP1R18, PPP1R35, PPP2CA, PPP2R3A, PPP2R5C, PPP4C, PPP4R1, PPP4R2, PPP4R3B, PPP6C, PPT1, PRDX3, PRDX5, PRIM1, PRKDC, PRKX, PRLR, PRMT1, PRMT5, PRNP, PRP4K, PRPF38A, PRPF40A, PRR13, PRRC2B, PRRC2C, PRSS22, PRSS3, PRXL2A, PSIP1, PSMA3, PSMA4, PSMB9, PSMC2, PSMD2, PSMD3, PSME1, PSME2, PSME4, PTBP3, PTCD3, PTDSS1, PTGER4, PTGR1, PTGS2, PTHLH, PTK6, PTMA, PTMS, PTN, PTPN11, PTPN13, PTPRE, PTPRF, PTPRK, PTPRZ1, PTS, PTTG1, PUM2, PUM3, PURA, PYCARD, PYGB, PYGL, PYM1, PYURF, QKI, QPRT, RAB11A, RAB11FIP1, RAB13, RAB21, RAB2A, RAB34, RAB38, RAB3D, RAB40C, RAB5B, RAB7A, RABGAP1L, RAC1, RAC2, RACK1, RAD21, RAD23A, RAD23B, RAD51AP1, RAF1, RALBP1, RALGDS, RAMP1, RANBP1, RANBP6, RAP1A, RAPGEF5, RAPGEFL1, RARRES2, RASAL2, RASGEF1B, RASSF10, RASSF6, RASSF7, RASSF9, RB1CC1, RBBP7, RBBP8, RBFOX2, RBM22, RBM25, RBM28, RBM3, RBM39, RBM47, RBM8A, RBMX, RBMXL1, RBP1, RBPJ, RC3H1, RCAN1, RCHY1, RCN1, RCOR3, RDH11, RDX, REEP3, REEP4, REEP5, REL, RELB, RERE, RERG, RETREG1, RETREG2, RETSAT, REX1BD, RFC4, RGCC, RGS12, RGS14, RGS16, RGS2, RGS3, RHBDD2, RHOA, RHOBTB3, RHOC, RHOD, RHOQ, RIN1, RING1, RIOK3, RIPK2, RIPK4, RLF, RNASEH2A, RNASEH2C, RNASET2, RND3, RNF10, RNF11, RNF114, RNF135, RNF141, RNF144B, RNF152, RNF24, RNF7, RNH1, RNPS1, RO60, ROCK1, ROMO1, RORA, RPA3, RPAP2, RPAP3, RPF2, RPL10, RPL10A, RPL11, RPL12, RPL13, RPL13A, RPL14, RPL15, RPL17, RPL18, RPL19, RPL21, RPL22L1, RPL23, RPL23A, RPL24, RPL26, RPL27, RPL27A, RPL28, RPL29, RPL3, RPL30, RPL31, RPL32, RPL34, RPL35A, RPL36, RPL36A, RPL37, RPL39, RPL4, RPL5, RPL6, RPL7A, RPL8, RPLP0, RPLP1, RPLP2, RPS10, RPS12, RPS13, RPS14, RPS15, RPS15A, RPS16, RPS17, RPS18, RPS2, RPS20, RPS21, RPS23, RPS27, RPS27A, RPS27L, RPS28, RPS3, RPS3A, RPS4X, RPS4Y1, RPS5, RPS6, RPS6KB2, RPS7, RPS8, RPS9, RPSA, RRAGC, RRAGD, RRBP1, RRP1B, RRP9, RSL1D1, RSRC2, RSRP1, RTF1, RTF2, RTL8A, RTL8C, RTN4, RUNX1, RUVBL2, RWDD1, RXRA, S100A10, S100A13, S100A14, S100A16, S100A2, S100A4, S100A6, S100A7, S100A8, S100A9, SAA1, SACK1B, SACK1D, SACK1G, SACK1H, SAFB, SAFB2, SAMD1, SAMD9, SAMD9L, SAP18, SAP30BP, SAR1A, SASH1, SAT1, SBNO1, SC5D, SCAF11, SCAMP4, SCARB2, SCCPDH, SCEL, SCP2, SCPEP1, SDC1, SDC2, SDC4, SDCBP, SDCBP2, SDE2, SDF2L1, SDF4, SDHD, SDR16C5, SECISBP2L, SEL1L, SELENBP1, SELENOK, SELENOM, SELENOP, SELENOW, SEPTIN11, SERBP1, SERF2, SERINC2, SERINC3, SERP1, SERPINB2, SERPINB5, SERPINB7, SERPINE2, SERPINF1, SERTAD1, SERTAD2, SERTAD4, SESN3, SET, SF3B1, SF3B2, SFN, SFRP1, SFXN1, SGCE, SGK1, SGMS2, SGO1, SH3BGRL, SH3BGRL3, SH3BP5, SH3D19, SH3GL1, SH3GLB1, SH3PXD2A, SH3RF2, SH3YL1, SHFL, SHMT1, SHMT2, SHPRH, SHTN1, SIAH2, SIGIRR, SIGMAR1, SIN3A, SINHCAF, SIRAL2, SIRT1, SIRT2, SIRT7, SKA2, SKIC3, SKIDA1, SKIL, SLAIN2, SLC16A1, SLC16A10, SLC16A7, SLC1A3, SLC1A5, SLC20A1, SLC20A2, SLC25A24, SLC25A25, SLC25A33, SLC25A36, SLC25A37, SLC25A4, SLC25A5, SLC25A6, SLC2A1, SLC2A3, SLC2A4RG, SLC31A1, SLC31A2, SLC35F6, SLC38A1, SLC39A13, SLC39A7, SLC3A2, SLC43A3, SLC4A7, SLC50A1, SLC61A1, SLC6A9, SLC7A5, SLPI, SMAD1, SMAD5, SMAGP, SMARCA1, SMARCA2, SMARCA5, SMARCAD1, SMARCC1, SMARCD2, SMC1A, SMC2, SMC3, SMC5, SMDT1, SMIM14, SMIM29, SMIM3, SMOC2, SMPDL3A, SMU1, SMUG1, SNAI2, SNAP29, SNAPC1, SNCA, SND1, SNRK, SNRNP35, SNRNP48, SNRNP70, SNRPA, SNRPB, SNRPB2, SNRPD1, SNRPD2, SNRPE, SNRPF, SNRPN, SNU13, SNW1, SNX1, SNX12, SNX21, SNX3, SOCS2, SOCS3, SOD1, SOD2, SON, SORD, SOSTDC1, SOX15, SOX4, SOX6, SOX7, SOX9, SPAG9, SPARC, SPARCL1, SPATC1L, SPCS2, SPEN, SPG21, SPINK5, SPINT1, SPINT2, SPON2, SPPL2A, SPPL3, SPRED1, SPRR2A, SPRYD7, SPSB3, SPTSSA, SPTSSB, SPTY2D1, SRGAP3, SRP14, SRP19, SRP72, SRPK1, SRPK2, SRRT, SRSF3, SRSF5, SRSF7, SS18L2, SSB, SSBP2, SSNA1, SSPN, SSR2, SSR3, SSRP1, SSU72, SSX2IP, ST13, ST3GAL4, ST3GAL5, ST3GAL6, ST6GALNAC2, STAMBP, STARD7, STAT1, STAT3, STEAP4, STING1, STK17A, STK38L, STMN1, STMN3, STOM, STT3B, STUB1, STX16, STX7, STX8, STXBP6, SUCO, SULF2, SULT1E1, SUMO2, SUPT16H, SURF4, SVIL, SWAP70, SYNCRIP, SYNE1, SYNGR1, SYNGR2, SYNPO2, SYPL1, SYT8, SYTL1, TACC2, TACSTD2, TADA3, TAF12, TAF4B, TAGLN2, TAP1, TAP2, TAPBP, TARDBP, TASOR2, TAX1BP1, TAX1BP3, TBCC, TBX3, TCEA3, TCEAL1, TCEAL2, TCEAL3, TCEAL4, TCEAL8, TCEAL9, TCF7L2, TCP1, TCTN3, TEAD1, TENM2, TENT5A, TENT5B, TERF2IP, TFAM, TFAP2A, TFAP2B, TFAP2C, TFCP2L1, TFDP2, TFG, TFRC, TGFB1, TGFB1I1, TGFBI, TGM1, THAP2, THAP4, THAP7, THBD, THBS2, THG1L, THOC3, THOC7, THRA, THRAP3, THSD4, THYN1, TIA1, TIAM1, TIMM9, TIMP1, TINAGL1, TINCR, TIPARP, TK1, TKT, TLCD3A, TLN1, TM2D3, TM4SF1, TM7SF3, TMED10, TMEM106C, TMEM109, TMEM123, TMEM134, TMEM154, TMEM160, TMEM167A, TMEM167B, TMEM170A, TMEM205, TMEM219, TMEM223, TMEM237, TMEM248, TMEM43, TMEM45A, TMEM59, TMEM60, TMEM70, TMEM79, TMEM91, TMEM98, TMEM9B, TMOD3, TMPO, TMSB10, TMUB1, TNC, TNFAIP1, TNFAIP2, TNFRSF12A, TNFRSF18, TNFRSF19, TNFRSF1A, TNFRSF21, TNFSF10, TNIP3, TNKS2, TNNI2, TNNT1, TNNT3, TNPO1, TNRC6A, TOMM20, TOMM40, TOMM5, TOMM7, TOP1, TOP1MT, TOP2A, TOPBP1, TP53BP2, TP63, TPBG, TPD52, TPD52L1, TPI1, TPM1, TPM2, TPM4, TPPP3, TPR, TPT1, TPX2, TRA2A, TRA2B, TRABD, TRAK1, TRAK2, TRAP1, TRAPPC2L, TRIB2, TRIM16, TRIM2, TRIM22, TRIM25, TRIM27, TRIM38, TRIM44, TRIM56, TRIM7, TRMT10C, TRMT112, TRMT13, TRPM1, TRPS1, TSC22D1, TSC22D2, TSC22D3, TSLIG3C, TSPAN10, TSPAN14, TSPAN3, TSPO, TSTD1, TTC14, TTF1, TTF2, TTK, TUBA1A, TUBA1B, TUBB2B, TUBB4B, TUBB6, TUFM, TUSC1, TUSC3, TXLNG, TXN, TXNDC17, TXNIP, TXNRD1, TYMP, TYMS, TYRP1, TYSND1, UACA, UAP1, UBA52, UBA6, UBAC1, UBB, UBE2D1, UBE2D3, UBE2G1, UBE2H, UBE2J2, UBE2L6, UBE2N, UBE2Q2, UBE2R2, UBE2S, UBE2T, UBL3, UBN2, UBR4, UBTF, UBXN4, UBXN6, UCP2, UFD1, UPF3B, UQCR11, UQCRC2, UQCRFS1, UQCRH, UROD, USP12, USP33, USP38, USP53, USPL1, UTP11, UTP18, UTP6, UTRN, UXT, VAMP2, VAMP8, VAPA, VAV3, VCL, VMP1, VNN1, VPS26B, VPS35, VPS36, VPS4A, VPS4B, VRK1, VSIG8, VSIR, VSNL1, VTI1B, WAPL, WBP2, WDFY2, WDR1, WDR33, WDR36, WDR43, WDR47, WDR48, WDR59, WDR73, WDR75, WDR83OS, WEE1, WFDC2, WFDC5, WHAMM, WIF1, WIPF2, WNK1, WNT3, WNT4, WNT7B, WRN, WWTR1, XBP1, XPC, XPO1, XRCC5, XRCC6, XRN1, XRN2, YBX1, YBX3, YEATS4, YES1, YPEL3, YWHAB, YWHAG, YWHAZ, YY1, ZBED1, ZBED2, ZBED5, ZBTB35, ZBTB7B, ZCCHC17, ZCCHC8, ZDHHC12, ZDHHC3, ZDHHC4, ZFAND5, ZFAND6, ZFP36, ZFP36L1, ZFP91, ZFR, ZFYVE21, ZG16B, ZKSCAN1, ZMYM2, ZNF138, ZNF143, ZNF146, ZNF165, ZNF185, ZNF217, ZNF22, ZNF273, ZNF277, ZNF280D, ZNF281, ZNF296, ZNF326, ZNF331, ZNF33A, ZNF33B, ZNF385A, ZNF428, ZNF430, ZNF431, ZNF524, ZNF57, ZNF581, ZNF652, ZNF655, ZNF706, ZNF721, ZNG1A, ZNG1E, ZWINT, ZZZ3

Column: NIHMS1516330-supplement-8.xlsx-FvS_-_WNT1-Unnamed_0
Caption: anatomic sites, utilizing differential gene expression analysis (Figure 5; Experimental Procedures; Tables S5 and **S6**)
Genes (316): AADACL2, ACER3, ACTA2, ACVR2A, ADIPOR1, AKAP13, AKT2, ALDOA, ANKHD1, ANKRD35, ANLN, ANXA1, ANXA2, ANXA8, APOE, AQP3, ARB2A, ARL6IP6, ARPC4, ARRDC4, ASH1L, ATF1, ATF7IP2, ATP6V1G1, BABAM1, BECN1, BEX4, BID, BIRC2, BIRC6, BLTP1, BMP7, BTG1, C15orf40, CALML5, CANX, CARD16, CAV1, CCNL1, CEP72, CERT1, CHST2, CIRBP, CKMT1A, CLK3, CLTB, CNKSR3, COL17A1, COX7C, CST6, CSTB, CUX1, CWC27, CXCL14, CYP1B1, DAPL1, DCUN1D5, DDAH2, DDX6, DIO2, DKK3, DPP8, DST, DUOX1, DUSP4, DYNLL1, EDN3, EEF1A1, EEF1D, EEIG1, EFNA3, EIF1AY, EIF2S3, EIF4A2, EMX2, EPHB6, EPPK1, EXOC4, FAABTP, FABP7, FAM13A, FAM174A, FAS, FBXO11, FEZ1, FGFBP2, FGL2, FOS, FTL, GALK1, GCLM, GCSH, GGA1, GMDS, GPRC5A, GRHL1, GUK1, H2AZ1, H2BC21, H3-3B, HAT1, HEXIM1, HIGD1A, HLA-A, HMGB1, HNRNPA2B1, HNRNPF, HOXC10, HP1BP3, HR, HSPA2, HSPA5, HSPB1, IER3IP1, IFNGR1, IGF2, IGFBP7, IL11RA, IL1R2, INO80D, IRAG2, ITGB2, ITPRID2, JUNB, KCNAB2, KIF14, KIF20B, KLF6, KNOP1, KRI1, KRT1, KRT13, KRT14, KRT19, KRT5, LCE1C, LDLR, LGALS1, LGALS7B, LMNB1, LNP1, LPAR6, LSM1, LSP1, LSS, LYPD6B, LYZ, MARCHF7, MBTD1, MCRIP1, MED13L, MEST, METTL5, MFSD2A, MIA, MKI67, MKRN1, MMP17, MT-ATP6, MT-ND1, MT-ND2, MT-ND3, MT-ND4, MTERF4, MTHFD2, MYG1, MYO10, NAA16, NACA, NCAPG, NFATC2IP, NKTR, NRP2, NSA2, NTRK2, NUBP1, NUP37, PAIP2, PCDH7, PCM1, PCNA, PDGFC, PFDN5, PHPT1, PIK3CB, PIM1, PITX2, PKIB, PLAC9, PLAU, PLEKHF2, PLIN2, POLR2K, PPFIBP1, PPIP5K2, PRDX1, PRKAR1A, PRPF4, PRPSAP1, PRXL2A, PSAT1, PSEN2, PTMA, PTPRK, PTPRZ1, RAD51C, RAMP1, RCAN1, RGCC, RHOB, RHOBTB3, RNF43, ROMO1, RPL19, RPL23, RPL24, RPL27A, RPL28, RPL29, RPL30, RPL31, RPL35, RPL35A, RPL37, RPL37A, RPL38, RPL39, RPL4, RPL5, RPL7A, RPL8, RPLP1, RPLP2, RPS10, RPS11, RPS12, RPS15A, RPS16, RPS17, RPS20, RPS21, RPS24, RPS25, RPS27, RPS28, RPS3, RPS3A, RPS4X, RPS4Y1, RPS8, RPSA, RYK, S100A10, S100A7, S100A8, S100A9, S100B, SAE1, SCML1, SELENOP, SERPINB2, SF3B2, SHMT1, SKP1, SLC20A2, SLC27A3, SLC7A1, SOCS2, SPARCL1, SPON2, SPSB3, SRRT, SRSF3, ST3GAL4, STMN1, SULT1E1, SYPL1, TACC3, TAX1BP3, TBX3, TCF12, TDG, TEX9, TINAGL1, TLE4, TMEM179B, TMEM60, TNFSF10, TOB1, TOMM7, TPM2, TPM4, TPT1, TRIB2, TRIM25, TSPAN10, TSPAN13, TSPAN14, TUBB2A, TUSC3, TYR, TYRP1, UBA52, UBE2K, UBE2R2, UPF2, UQCR10, UTP23, UTP6, WDFY1, WIF1, YBX1, ZBED2, ZNF148, ZNF518A, ZPR1
